Paper: PMC12817732
Source: Rummagene, which extracts columns of genes from supplementary tables. Genes are given as human symbols even where the study used another organism, and not in the table's order.

Column: 12935_2025_4113_MOESM1_ESM.docx-1-Name
Genes (8): ARG1 CD163 CXCL10 CXCL9 GAPDH IL10 MRC1 NFE2L2
